Gene lists read by software from the paper's tables and supplementary files (Rummagene). Names were converted to human gene symbols, whatever the organism studied; row order is not kept.

Genes (6): ATP5PF F2 F3 F5 F7 F8
Column: v1.xml-Table_1-Formulation; v1.xml-Table_3-Formulation

Paper: PMC13807276
